Paper: PMC5350150
Source: Rummagene, which extracts columns of genes from supplementary tables. Genes are given as human symbols even where the study used another organism, and not in the table's order.

Column: Table_1.DOCX-0-Nucleotide_sequence; Table_1.DOCX-0-NCBI_Gene_ID_number
Caption: Click here for additional data file
Genes (11): IL6, HMGCS1, CYP8B1, ABCB11, NR1H4, NR0B2, CYP27A1, FAS, CYP2E1, SLC10A1, CYP7A1
